Paper: PMC3823093
Source: Rummagene, which extracts columns of genes from supplementary tables. Genes are given as human symbols even where the study used another organism, and not in the table's order.

Column: jcmm0016-0059.nxml--Symbol
Caption: the regulation of the most of altered proteins occurred at the level of post-transcription (**Table 4**)  The expression levels of mRNAs of altered proteins by using microarray in failed group compared to control groupHSP20 (HSPB6)COX5BCRYABLGALS1MYL2HSPB2MYL6DLDOXCT1FABP4PRDX6HSPA2TNNI3TTRHSP27 (HSPB1)BCL2A1CKMIFIH1KRT9DCINDUFS3PRDX2SRP19MYL4UQCRFS1
Genes (10): PRDX2, SRP19, IFIH1, KRT9, BCL2A1, ECI1, CKM, UQCRFS1, NDUFS3, MYL4

Column: jcmm0016-0059.nxml--Unnamed_0
Genes (23): SRP19, OXCT1, NDUFS3, CRYAB, DLD, KRT9, BCL2A1, MYL2, ECI1, FABP4, COX5B, TNNI3, CKM, MYL4, MYL6, UQCRFS1, PRDX2, TTR, PRDX6, HSPB2, LGALS1, IFIH1, HSPA2
